Paper: PMC11009395
Source: Rummagene, which extracts columns of genes from supplementary tables. Genes are given as human symbols even where the study used another organism, and not in the table's order.

Column: 41598_2024_59092_MOESM1_ESM.pdf-5-ALK
Genes (40): NOTCH1, TRIM35, MYD88, BCL6, CCND2, NPM1, CDC25A, DUSP22, TNFRSF10A, CCND3, TGDS, SEC63, MSH2, BIRC3, CXCR4, BCL11A, MRE11, PTEN, BRAF, XPO1, CCND1, TP63, SF3B1, ATRIP, RB1, MYC, MGA, MYB, REL, H2AX, FOXP1, FGFR3, ATM, IGH, FOXO3, SETD2, IRF4, MAFA, POT1, NSD2

Column: 41598_2024_59092_MOESM1_ESM.pdf-12-MLLT10
Genes (35): MLLT1, PTEN, LMO2, RUNX1, CRLF2, IKZF3, CSF2RA, KMT2A, ETV6, ZNF384, P2RY8, TRA, BCL11B, HLF, RAG1, IGH, JAK3, TCF3, EPOR, BCR, IL3RA, TRD, TCF4, TMPRSS2, BTG1, ERG, NF1, NUP98, ELL, BLNK, ADD3, TLX1, RB1, LMO1, RAG2

Column: 41598_2024_59092_MOESM1_ESM.pdf-14-Gene
Genes (5): ETV6, PML, MECOM, TP53, FOXP1
